Paper: PMC10226676
Source: Rummagene, which extracts columns of genes from supplementary tables. Genes are given as human symbols even where the study used another organism, and not in the table's order.

Column: v1.xml-TABLE_10_4-Gene_s
Genes (20): ATP7B, SLC39A14, SUCLA2, DDC, COX20, HPRT1, CP, PTS, DCAF17, SLC30A10, COQ8A, QDPR, GLB1, SLC6A3, PLA2G6, TIMM8A, PANK2, SLC19A3, GCDH, ACAT1
